Paper: PMC7714790
Gene lists read by software from the paper's tables and supplementary files (Rummagene). Names were converted to human gene symbols, whatever the organism studied; row order is not kept.

Column: fcell-08-584513.nxml--TRP_channel
Genes (21): TRPC7 TRPV1 TRPC4 PKD2 PKD1 TRPC3 TRPC1 TRPC5 TRPV4 MCOLN2 TRPM7 TRPC6 PKD2L1 TRPV3 TRPM2 TRPA1 TRPM4 TRPM8 TRPM1 TRPV6 MCOLN3
